Paper: PMC12181747
Gene lists read by software from the paper's tables and supplementary files (Rummagene). Names were converted to human gene symbols, whatever the organism studied; row order is not kept.

Column: JCMM-29-e70677-s002.pdf-0-GENE
Genes (5): NOS2, TNF, TGFB1, COL1A1, IL1B
